Gene lists read by software from the paper's tables and supplementary files (Rummagene). Names were converted to human gene symbols, whatever the organism studied; row order is not kept.

Genes (8): ATP5PF, F10, F2, F3, F5, F7, F8, F9
Column: foods-12-01246.nxml--Yeast_Strain
Caption: them, 10 strains with strong activity were selected for further testing. As shown in **Table 1**  Changes of soluble solids (°Brix) by screening 10 yeast strainsF1F2F3F4F5F6F7F8F9F10

Paper: PMC10048078
